Paper: PMC12538086
Source: Rummagene, which extracts columns of genes from supplementary tables. Genes are given as human symbols even where the study used another organism, and not in the table's order.

Column: mmc1.docx-2-Complex_ID
Genes (10): C12orf57, C7, C6, C5, C3, WT1, SUPT20H, C4A, C2, C9
